Paper: PMC6733532
Gene lists read by software from the paper's tables and supplementary files (Rummagene). Names were converted to human gene symbols, whatever the organism studied; row order is not kept.

Column: i1552-5783-59-6-2635.nxml--Gene_Symbol
Caption: with POAG. The ORs and fold-change values of these 33 proteins are presented in **Table 2**  AH Proteins Significantly Altered in Subjects With POAGIGKCITIH4APOC3IDH3ALOC105369216SERPINF2NPC2SUCLG2KIAA0100CNOT4AQP4COL18A1NWD1TMEM120BLRRC34FCGBPNKAIN2SLC35C2TSPAN14FAM171BFETUBLRP5FGBHSD17B10PIGCCNIH1TOR3AMED23SDHAF2COMMD3-BMI1INPP1V-kappa-3
Genes (29): APOC3, AQP4, BLTP2, CNIH1, CNOT4, COL18A1, COMMD3-BMI1, FAM171B, FCGBP, FETUB, FGB, HSD17B10, IDH3A, INPP1, ITIH4, LRP5, LRRC34, MED23, NKAIN2, NPC2, NWD1, PIGC, SDHAF2, SERPINF2, SLC35H1, SUCLG2, TMEM120B, TOR3A, TSPAN14
